Paper: PMC11078216
Source: Rummagene, which extracts columns of genes from supplementary tables. Genes are given as human symbols even where the study used another organism, and not in the table's order.

Column: CB-005-D4CB00029C-s001.pdf-2-Gene_names
Genes (26): ABHD6, ALDH1A1, ALDH1A2, ALDH1B1, ALDH2, ALDH3A2, ALDH9A1, CTSZ, DESI1, DESI2, FAAH, FAAH2, GATD3, GET4, HMGCS1, ISOC1, ISOC2, MRPS2, NIT1, NIT2, NPM3, PARK7, RPS8, RTN1, RTN3, UCHL1

Column: CB-005-D4CB00029C-s001.pdf-3-Gene_names
Genes (24): ABHD6, ACTG1, ALDH1A1, ALDH1A2, ALDH1B1, ALDH2, ALDH3A2, ALDH9A1, CTSZ, DCD, DESI1, DESI2, FAAH, FAAH2, IMPDH2, ISOC1, ISOC2, MRPS2, NIT1, RPL10, RPL34, RTN1, RTN3, USP30

Column: CB-005-D4CB00029C-s001.pdf-5-Gene_names
Genes (16): ALDH1A2, ALDH1B1, ALDH2, CLPTM1, DESI1, DESI2, GATD3, ISOC1, ISOC2, LUC7L3, NUB1, PGAP1, PPAT, RTN3, SRP68, USP30
